Paper: PMC4540199
Gene lists read by software from the paper's tables and supplementary files (Rummagene). Names were converted to human gene symbols, whatever the organism studied; row order is not kept.

Column: cddis2014378x4.xls-Sheet1-GeneName
Caption: Click here for additional data file
Genes (970): SLCO1B3-SLCO1B7 EFR3A POLR3E SLCO1B1 ARL8A LRRC51 LRRC18 NMNAT3 MS4A8 SLC4A11 TMEFF1 RNF183 TCOF1 GMEB2 FNDC3B AKAP7 SELENOI FAM167A NKX2-1 ITGB8 RPL23 MTERF4 SNTA1 ATF7IP2 CFH HGF RAB22A CHCHD5 SELENOF GADD45B NOTCH4 ADAM29 PYM1 FBXO31 UNC119B PTPRU TMEM242 WTAP HGSNAT MBTPS2 BBS10 APOL6 KLF16 POLR3B LAMA1 DOCK8 ADAMTS6 SH3YL1 GALNT8 LRATD2 SF3B5 RAB9A HNF4G SLC30A6 GON4L ANLN MTHFSD TACC1 WASHC2C NDUFA8 MMP11 ADAM12 EXT1 BICD1 SLC30A7 NUBPL KLF7 CNEP1R1 OSGIN2 NFS1 BIK ACTR3B HILPDA CCDC88C CNOT12 PATJ GP2 TIPRL MSX1 DLX1 EPHA4 CFHR3 BFSP1 ARFGEF1 HES2 FAM43A VNN1 TPM4 EXOSC3 PCDHB11 RABEPK SCRIB YTHDC2 GTF3C3 SEMA3E EEF1D SAT2 H3C13 CUEDC2 ZNF347 VCPIP1 HPF1 MTHFD2L OGFRL1 PSD3 PHC3 RICTOR IL36RN RNF20 S100A5 RIPK2 ATP2A2 FAM171B ARHGEF3 DENR CNOT6 TATDN1 RPL30 COMMD5 DHX35 GPSM1 ASPH MRPL45 UBB HOMER3 TOR1AIP1 PPIL2 B3GALT5 IL31RA SLC2A5 NDEL1 AKAP11 SLC23A2 ASB9 MYLK2 LYPD6 HCAR2 ETV4 GCK LYPLA1 OR51E1 RADX CHPF RGS12 ARMC9 C1orf159 STX7 LGALSL RASSF3 AP3M2 IGLL1 ADAMTS13 ARHGEF12 PHYH ADAMTSL1 SAMD12 METAP1D DNAJC21 SDC3 SARM1 SMPD1 CLASRP NSMCE2 FAP GRAMD1B OLIG3 CX3CL1 UTRN GEN1 SLC25A4 RPL21 SBF2 TMEM192 UBE2L3 TCEANC2 COBL SELENON RASEF KRT23 SPTBN5 ETNK1 TYW1 SLC7A1 ZNF654 NLRC3 OSBPL3 DCUN1D3 REEP5 MAN1A1 FBXL2 MFN1 GOLGA7 RANBP6 ZMAT4 PLD1 SPAG4 ZNF664 ATP11A MARCHF6 CBR4 CCNG1 RAB3IP ZNF578 GCNT3 CRACD CFAP44 UPF2 PRICKLE4 UCK1 RAB8B KREMEN2 FZR1 EIF2AK4 ZCCHC24 TARS3 AHCYL1 WWC3 TMED7 IFT122 NPHS2 TEP1 SQLE ARHGEF10 ZNF331 RNF170 H3-3B KAT6B CD93 ST13 PGAP4 RGL1 STBD1 SRP19 TRDMT1 CCNL2 HSPA2 ENAH YWHAQ NEK1 MICAL2 PRDM1 TMED5 ZSWIM6 CDC23 CYB5B C9orf78 MTBP C22orf39 GIT2 PTGR2 MT1F USP14 C1orf162 RPL5 ARL2BP RIDA BTBD8 PDLIM2 ZNF320 CDC42EP3 ENPP2 AVPI1 TSNARE1 LGR4 CCDC73 SELENOP RIPOR2 ZBTB11 LRP12 ZNF165 KAT2B ELF5 PTK2 RPL7 BACE1 HTT HCCS PLS3 ARID1A ZNF706 ZSCAN18 HSF1 OR2A7 IPO5 TMEM69 SP3 PGGHG ENPP1 MOCS2 CHRAC1 PAPOLG PHACTR2 NSUN4 SNAI1 KLHL3 OGFOD2 GPR161 FBXL18 ZBTB10 STAU2 TBCD ALPK3 ARAP3 UBXN11 CAPN1 TMEM17 SACK1F GSTT2 RAB32 SNX16 PBK ZNF84 TSHZ2 HES4 MLLT6 WNT3 TRAPPC9 CCND1 NKAP PPP2R2C TMEM65 LHX6 NLE1 ZNF565 PPP1R1C UQCRB PRAG1 GPR87 TBK1 RTN3 PRH2 SLC25A12 EZR ZNF616 GGNBP2 PXMP2 CD86 WIPF2 MRPL30 MRAS DEGS1 PRELID2 SLC38A3 CRK MAGI3 ZNF362 NNMT CABLES1 ACACA NR1H4 IQCE RIMBP3 TMEM101 ACYP2 TEKT4 TRIM33 MOSPD1 GTPBP6 ENPP5 SEMA6C ZNF148 IAPP CHRNE FBXO32 LRRC27 CA9 S1PR2 ARFIP2 ATXN7L2 COX20 PTDSS2 AKR7A3 ZNF773 NYNRIN RPL28 TCFL5 ZNF385A RAB7B BRF2 UBR5 TESK1 SACK1A PACSIN3 TCAIM BHLHE41 IMPACT MSI2 PTPN21 GATC CDCA2 RMDN1 CDK12 LIMA1 WASHC5 SFXN5 TTC22 SLITRK6 METTL15 PDIA2 PCF11 NAGK HFE OR10A4 RPS6KA2 DCAF13 ZNG1B SLC14A1 GPRASP3 ZFAT PPARG TTPA IER5 TFCP2L1 IFT81 TRIM4 COPS5 DLL1 GPD1 HS2ST1 GOLT1A GABRP C3orf18 HOOK3 CNOT2 GRB14 RNF146 DNAJC5 PSMD10 RAD21 FSCN1 PYCR3 ONECUT2 FNTA NRDE2 TGFB1I1 TAF2 WASF2 BCLAF1 DRAM1 BPNT2 CD151 FBXO36 SIDT1 VDAC3 FAM24B STAG3 CSH2 U2SURP ARSG BTBD6 PAQR6 AMZ2 MVB12B SACK1H PPP1R9A C14orf93 CYB5R2 MRPL41 NTAQ1 MASP2 PEAR1 TIMP2 KCNAB2 SYNRG DBNDD2 ZDBF2 SNCG LIN52 CD2BP2 PPOX PLEC KIF9 HOXA9 SUZ12 ZNF586 VPS13D UTP23 RILP BCL7C PAM GJB6 NOL4L RILPL1 TLCD5 MBD4 HOXB9 PPP1R16A ANKMY1 PRXL2B LRP8 TMEM18 SLC44A1 PRKAR2A NEIL1 SDCBP PSTPIP2 ENTPD4 GOLGA1 FN3KRP WDR97 SLC35A3 NLRP6 PLXNA2 RBM19 KIAA1549L UBTD2 DIP2B NSMCE3 SLC11A1 NOXA1 RIOK2 PGCKA1 ZNF486 SERF1B MELTF TP53I3 USP24 NFE2 MAPK1 SLC38A11 PKN2 NRIP1 MFAP3L SNTG1 ZNF439 MTG2 CHMP4C SDF2L1 RNF38 PABIR2 GNAL UGT1A8 KIF26A ANKRD37 BKGD ARHGDIG ALOX15 SSH3 TOMM5 ZNF16 NOD2 POFUT3 MYOF C1D FGF18 BCL2L13 EIF2S2 FAM120C PCNP TCEAL2 NUF2 SPMAP2 CISD3 TUBGCP3 TPD52 GXYLT2 P4HA2 ZNF358 OTC NDRG4 OGA C8orf76 CDKN1C MXRA7 EIF2A NDC1 OMP COMMD1 DCUN1D4 BOP1 ANKHD1-EIF4EBP3 HEMK2 CLU UBE4B MED30 ISY1 SLC26A2 DST XKR6 PTP4A2 SLC35F2 SLAIN2 RPL23A SORBS3 DDX51 CHRNB3 WNT9B ST6GAL1 SLC27A1 ADRA2C SCYL2 PLAAT2 PLEKHF1 PARP6 DDAH1 VRK3 SOCS2 GSDMD SEPTIN5 DXO SPRED1 MMRN2 PDE7A ACADSB CD99L2 ALDH4A1 TUBB6 KRT19 DCUN1D2 CAPN13 KRT12 TBC1D31 ASAH1 NUFIP1 AKR1B10 TMUB1 SLC45A4 NUDT18 CALCA FKBP1B MTFR1 ELP3 WDFY4 ZNF697 SEMA4F TXK NFIB SAXO6 RCL1 BLVRA CCL25 INSM1 RGMB FSTL3 TERF2 CCDC69 ABCG5 ZDHHC21 ANXA10 DRG1 ARHGEF4 THEM6 HOXA7 PCYOX1L DNHD1 ARK2N DEPDC4 ACP6 PMP22 DMBX1 REV3L UNC5B TRIB2 HLA-DOA FFAR1 LRRFIP1 MORF4L2 GPAA1 GOPC CHN1 ATXN2 OVCA2 UAP1L1 ZNF319 C3orf38 FAM110D CELA2B CA11 SESN3 LCAT MAGED2 YY1 GATD1 HSP90AA1 GDPD5 PROSER3 GSTP1 FAM117B FAM120B HNRNPU TCEA1 KIAA0930 SPICE1 AADAT MON2 SPTY2D1 ST6GALNAC6 KIF1B ILF2 KCNS3 TMSB4X PPP1R11 TMEM41B ZNF334 CD300E ALDH7A1 TOR1A FBXO9 PHF20L1 UGT1A6 SECTM1 SLC35H1 FAM241B STC2 THOC1 RNF14 HELZ FXYD5 TMEM33 HEBP1 MAPRE2 DDX3X SNX24 NUDCD1 PLXND1 RAB11FIP4 TRPS1 ICE2 UCKL1 ACOT9 RPL22 CHST14 SCHIP1 ZNF75A CHCHD7 WFS1 EID1 LYPLAL1 TNPO1 PRR7 RHOB SLC12A4 DDX46 PRKAR1A KRTAP3-1 C1QTNF2 SI MBD6 INSL3 WDR55 BCL2 PDE6B TBC1D3B POMT2 GPALPP1 OSTM1 CREG1 ROR1 SNX2 RAB3IL1 ULK2 TRIO CCN2 TRPA1 SPATC1L BRCA1 TSPAN9 SNX9 SEPTIN6 BEX3 RB1CC1 IL6R FBXO8 TUBB3 PCBP4 SPDYE1 TMEM106B DNAH5 AKR1A1 AHRR AOPEP ASL JAK3 DMTN BTN2A2 SLC71A2 RRS1 HLTF NF1 RAB2A ALDH1A1 E2F5 ENOSF1 RPL8 EIF3H ATAD2 OGDHL CABP4 LRRC8B PHKA1 TAF9B NDUFB9 SSPN SLC35F6 PML RHOBTB2 JRK AXDND1 ZBTB20 SREK1 CYRIB GABBR1 VPS35L ITGA2 VDAC1 NAA50 SS18L1 OR7E24 MACROD2 GPAT4 ASH2L DRAM2 MRPS15 ATP6AP2 FAM91A1 HERC2 PTDSS1 DPY19L4 ID2 PKN1 OPTN ATP11C MRPL13 RNF139 REN VPS54 SPINK13 BMP7 AIF1L PRSS16 IL13RA1 CA4 CSH1 SPRED2 EGFL7 KCNAB1 PIGC DPH5 CRCT1 KLHDC7A ZNF572 CAVIN3 PABPC1 LAMP3 HIRIP3 ACAD8 ATP6V1G1 RNF41 RAB11FIP2 IMMP2L TCP11L2 HDHD5 FHIP2B EP400 CNPY2 CD177 EIF1AX VCL C1GALT1C1 GPRASP2 MID1 MOSPD2 ITPK1 ATP13A2 TNFRSF19 SLC45A3 MC1R MTM1 USF3 TAMALIN NLRP3 SYT1 DLG3 NME4 HRAS DHFR2 GH1 MNT KCTD10 HRC LUZP1 PSEN2 NIN CEBPB CPTP FOXO4 HSPA12A SPTLC2 BCL7A TYW2 ANKRD11 RETREG1 ZNF207 ASB1 MSX2 GLMP ZNF138 MICB CXCL5 CADPS2 NHS ARHGAP4 RPL9 WIPI1 RAB3D OSBPL11 YWHAZ C2CD2 EPN1 CD59 SLC9A6 FYN TFIP11 BAMBI TSN TOX PDE4A SIPA1L1 DERL1 TOM1L2 ACO2 PRAC1 BTNL9 PABIR3 SMARCAD1 ZNF18 SP5 CUZD1 TCEAL4 IL17RD ATP6V1E1 GNPNAT1 ZC3H11A SATB1 HGH1 EIF3E ENDOD1 TM4SF4 NEBL TP53I11 LATS2 DNAAF4 SIGIRR ZHX1 CABYR LHFPL4 PPP1R21 NEUROD2 SLC25A11 LYRM4 RHOA CPEB4 PPP3CC DAPP1 KLF2 USB1 COX4I2 CHD7 EFCAB3 DLX2 MLXIP PTPRN PRDM8 HOOK1 HPS1 TLR3 UBE2K GPR155 MKLN1 ARHGEF28
